Paper: PMC5665976
Gene lists read by software from the paper's tables and supplementary files (Rummagene). Names were converted to human gene symbols, whatever the organism studied; row order is not kept.

Column: 41598_2017_Article_14881.nxml--Genes
Caption: Primers were designed using Primer Premier 5.0, and their sequences are shown in Table **1**  Oligonucleotide primers and PCR conditions of rat in quantitative real-time PCRStARCYP11A1CYP21CYP11B13β-HSDIGF1IGF1RAkt1SF111β-HSD111β-HSD2MRGRGAPDH
Genes (8): CYP21A2, CYP11A1, CYP11B1, IGF1R, IGF1, SF1, NR3C2, GAPDH
